Paper: PMC10338035
Source: Rummagene, which extracts columns of genes from supplementary tables. Genes are given as human symbols even where the study used another organism, and not in the table's order.

Column: elife-85104-supp4.xlsx-Sheet1-Unnamed_10
Caption: was composed of 1445 genes, 652 of which were annotated to Gene Symbols ( **Supplementary file 4**)  Trancriptome age clock coefficients
Genes (419): A1CF AASS ABO ACP6 ACVR1C ACY3 ACYP2 AFDN AGFG2 AKAP5 AKAP6 AKR7L ANKIB1 ANKRD18B ANO5 AP3S2 APOA5 ARHGEF5 ARSI ART4 ATP10A ATP1B1 ATP1B2 ATP23 ATP5MG ATPAF2 AZIN1 B2M B3GNT2 BBOX1 BCL2 BICC1 BMP1 BMP10 BOD1 BPI BSDC1 C11orf71 C19orf33 C1orf116 C4BPA C5orf63 CAMK2N1 CARMIL1 CCL11 CCL22 CCT8 CD101 CD109 CD151 CD300A CD34 CD59 CDC14C CDH1 CDK18 CDK8 CEACAM8 CELA1 CENPQ CEP19 CER1 CFAP418 CFD CFH CHI3L2 CHRM2 CHST2 CISD1 CLN8 CNNM2 CPT2 CR2 CSPG5 CSTL1 CTDP1 CTH CTLA4 CTSB CXADR CYP21A2 CYP2E1 CYREN DAB2 DAP DBNDD1 DCAF4 DCLK2 DCUN1D5 DEFB129 DENND2D DESI1 DHRS1 DISP2 DLL1 DMRTB1 DNAJB11 DNAJC19 DNAJC30 DNAJC9 DND1 DPH3 DPP4 DRC11 DRC4 DSC2 DTNBP1 EDARADD EFNA1 EGFL7 EMILIN1 EML5 EN1 ENO2 ENO4 ENSA EPB41L2 EPHA4 EPHA6 EPHX1 ERVH48-1 EXPH5 FAAH FAM229B FAM78B FCGBP FCGR3B FGFBP3 FGFR1 FKBP5 FKBPL FLT3 FRG2 FXR1 GALR3 GARIN6 GCNT1 GLIS2 GLRX2 GLTPD2 GOLGA8K GPR15 GPR19 GREM2 GRINA GSE1 GSTT1 GTF2H2 GTF3C3 GUSB H2BC1 HABP4 HESX1 HMG20A HMGB4 HOXA6 HPGD HS3ST4 HSF4 HSF5 HUS1B IFNA17 IGF1R IGF2BP3 IGHMBP2 IKZF2 IMPG2 INPP4B INSL4 INTS4 ITPKA KBTBD3 KCNJ15 KCNK5 KIAA1671 KIF21A KIF3C KIF5C KIFC3 KLHL42 KLRC1 KNCN KPLCE KRT73 KRTAP1-1 KRTAP4-6 KRTAP5-11 LAIR1 LCN8 LEKR1 LIMS2 LIPE LRP5 LRRC52 LRRN1 LSM1 LSR LTF MACC1 MAFK MAP3K19 MATCAP1 MB21D2 MBD3L2 MC4R MCAT MCF2L MDP1 MEAK7 MEIOC MERTK MFSD12 MICAL3 MKRN3 MLH3 MMP2 MOB4 MPND MR1 MREG MROH5 MROH7 MS4A3 MTLN MXD3 MYO6 N4BP3 NEB NECTIN3 NEO1 NGLY1 NIPAL1 NKX2-3 NKX6-1 NLRP10 NLRP2 NMNAT3 NOD2 NOS2 NPR2 NPY NR5A2 NTHL1 NTN4 NTNG1 NUDT13 NUPR2 OMD OPRPN OR10A3 OR10W1 OR1F1 OR2AG1 OR2B3 OR4K13 OR4S1 OR4X1 OR6C74 OR7A5 OR7D2 OXTR P2RY1 PACSIN1 PAN3 PAPPA PAPPA2 PAQR9 PARP3 PASK PCDHGA5 PCDHGB5 PCID2 PCYOX1L PEAK1 PET100 PEX2 PFAS PFDN5 PFN2 PGAP1 PIAS3 PICK1 PIGH PIK3CD PIK3R1 PINLYP PKIB PLA2G10 PLAAT1 PLAC8 PLAC8L1 PLCB1 PLEKHG7 PLK2 PLXNA4 PMCH PMVK PNP POLL POLR2E PPARA PPP2R5A PPP4R1 PRCD PRDM12 PRL PROZ PTGER2 PTPN13 PXDN RABGGTA RAD23A RALYL RAP1B RASGRP3 RBM43 RBMS3 RCC1L RDH13 RHBDL2 RNASE1 RNF103 RNF157 RNF170 RNF7 ROBO1 RPS14 RPS21 SACK1E SAMD12 SCARB1 SEMA4B SESN1 SFMBT1 SGSM1 SHB SIGLEC6 SKIL SLAMF1 SLC10A5 SLC1A5 SLC22A9 SLC25A4 SLC29A4 SLC39A13 SLC39A8 SLC4A2 SLC7A8 SMIM24 SNRPB2 SNRPD2 SNX27 SOHLH1 SOX5 SPART SPTBN1 SRRD ST6GAL2 STAMBP STAMBPL1 STAT4 STK38 SUCNR1 SULT1A4 SYT10 TAFA1 TAFA2 TK2 TKFC TMEM135 TMEM218 TMEM256 TMEM38A TMEM64 TMPRSS12 TMTC1 TNFAIP6 TNFSF8 TOM1L1 TOX2 TPRG1 TPST1 TRABD TRADD TRIM66 TRIP10 TSPAN18 TTC34 TTC8 TXNL1 TXNRD2 VASN VIPR1 VSTM1 WNT10A WNT5B WWC1 YPEL5 ZBED8 ZBTB38 ZBTB45 ZDBF2 ZFYVE9 ZG16B ZMYND12 ZNF124 ZNF133 ZNF215 ZNF224 ZNF32 ZNF469 ZNF554 ZNF577 ZNF600 ZNF670 ZNF778 ZNF827 ZNF883 ZSWIM5

Column: elife-85104-supp4.xlsx-Sheet1-Unnamed_12
Caption: was composed of 1445 genes, 652 of which were annotated to Gene Symbols ( **Supplementary file 4**)  Trancriptome age clock coefficients
Genes (346): AASS ABO ACP6 ACVR1C ACY3 ACYP2 AGFG2 AKAP5 AKAP6 ANKIB1 ANKRD18B ANO5 AP3S2 APOA5 ARHGEF5 ARSI ATP10A ATP1B1 ATP1B2 ATP23 AZIN1 B3GNT2 BCL2 BICC1 BMP10 BOD1 BPI BSDC1 C11orf71 C19orf33 C5orf63 CAMK2N1 CARMIL1 CCL11 CCL22 CCT8 CD101 CD109 CD151 CD300A CDC14C CDH1 CDK8 CEACAM8 CELA1 CENPQ CEP19 CER1 CFAP418 CFD CFH CHI3L2 CHST2 CISD1 CLN8 CNNM2 CPT2 CR2 CTDP1 CTH CTSB CXADR CYP21A2 CYP2E1 DAP DBNDD1 DCAF4 DCUN1D5 DEFB129 DENND2D DESI1 DHRS1 DISP2 DLL1 DMRTB1 DNAJB11 DNAJC30 DNAJC9 DND1 DPH3 DPP4 DRC4 DSC2 DTNBP1 EDARADD EGFL7 EMILIN1 EML5 EN1 ENO2 ENO4 ENSA EPB41L2 EPHA4 EPHA6 EPHX1 EXPH5 FAAH FAM229B FAM78B FCGBP FCGR3B FGFBP3 FGFR1 FKBP5 FKBPL FLT3 GALR3 GARIN6 GCNT1 GLIS2 GLRX2 GPR15 GPR19 GREM2 GRINA GSE1 GSTT1 GUSB H2BC1 HABP4 HBA2 HESX1 HMGB4 HOXA6 HPGD HS3ST4 HSF5 HUS1B IFNA17 IGF1R IGF2BP3 IGHMBP2 IKZF2 IMPG2 INPP4B INSL4 ITPKA KBTBD3 KCNK5 KIAA1671 KIF21A KIF3C KIF5C KLHL42 KLRC1 KNCN KPLCE KRT73 KRTAP1-1 KRTAP5-11 LAIR1 LCN8 LIMS2 LIPE LRP5 LRRC52 LSM1 LSR LTF MAFK MAP3K19 MATCAP1 MB21D2 MBD3L2 MC4R MCAT MCF2L MDP1 MEAK7 MEIOC MERTK MICAL3 MKRN3 MLH3 MMP2 MOB4 MPND MREG MROH5 MROH7 MS4A3 MTLN MXD3 NEB NECTIN3 NEO1 NKX2-3 NKX6-1 NLRP10 NLRP2 NMNAT3 NPR2 NPY NR5A2 NTHL1 NTN4 NUDT13 NUPR2 OMD OPRPN OR10W1 OR1F1 OR2AG1 OR2B3 OR4K13 OR4S1 OR4X1 OR6C74 OR7A5 OR7D2 OXTR P2RY1 PACSIN1 PAN3 PARP3 PASK PCID2 PCYOX1L PET100 PEX2 PFDN5 PFN2 PGAP1 PIAS3 PICK1 PIGH PIK3CD PINLYP PKIB PLA2G10 PLAAT1 PLAC8 PLAC8L1 PLCB1 PLEKHG7 PLK2 PLXNA4 PMCH PMVK PNP POLR2E PPP2R5A PPP4R1 PRCD PRDM12 PRL PROZ PTGER2 PTPN13 PXDN RABGGTA RAD23A RALYL RAP1B RASGRP3 RBM43 RBMS3 RCC1L RHBDL2 RNASE1 RNF103 RNF157 RNF7 ROBO1 RPS14 RPS21 SACK1E SAMD12 SCARB1 SEMA4B SESN1 SFMBT1 SIGLEC6 SKIL SLAMF1 SLC10A5 SLC1A5 SLC22A9 SLC29A4 SLC39A13 SLC7A8 SMIM24 SNRPD2 SOHLH1 SOX5 SPART SRRD ST6GAL2 STAMBP STAMBPL1 STAT4 STK38 SUCNR1 SYT10 TAFA1 TK2 TMEM135 TMEM218 TMEM256 TMEM38A TMEM64 TMPRSS12 TMTC1 TNFAIP6 TNFSF8 TOM1L1 TOX2 TPRG1 TPST1 TRABD TRADD TRD TRIM66 TRIP10 TSPAN18 TTC34 TTC8 TXNL1 TXNRD2 VASN VIPR1 VSTM1 WNT10A WNT5B ZBED8 ZBTB38 ZBTB45 ZDBF2 ZFYVE9 ZG16B ZMYND12 ZNF124 ZNF133 ZNF215 ZNF224 ZNF32 ZNF469 ZNF554 ZNF577 ZNF600 ZNF670 ZNF823 ZNF827 ZNF883 ZSWIM5
